Paper: PMC7268776
Gene lists read by software from the paper's tables and supplementary files (Rummagene). Names were converted to human gene symbols, whatever the organism studied; row order is not kept.

Column: 12864_2020_6790_MOESM2_ESM.xlsx-Supplemental_Table_7-Unnamed_1
Caption: the top 20% value of τ (τ value ≥ 0.91) (Fig. 2B-D and Table **S8**)  Additional file 2: Table S8. TSGs in pig
Genes (757): CCL22, CTBS, FKBP6, SEPTIN14, KRT31, CCDC183, GRXCR1, HPSE2, CNTD1, USP50, LHX4, SPZ1, SLC34A2, CBY3, IHO1, CCDC182, CCER1, DEFB136, TEX15, SPATA31G1, DYDC2, ABCC12, LYZL4, DEFB123, CYP4B1, PGK2, DEFB128, CFAP65, TDRD1, BOLL, SYCP3, ANKEF1, PRM2, CIMAP1C, TG, MORN5, ADTRP, TTLL8, TMEM247, ANKRD60, NOXO1, TXNDC8, ASB17, MAN2B2, MEIOC, CT83, SPAG17, PPP1R42, BPIFA3, ERICH2, TEKTIP1, ACTRT1, STK31, C11orf71, OOEP, MROH2B, SACK1E, LRRC18, ADAD2, BPIFA2, UBE2U, IZUMO3, DMRT3, ARRDC5, C11orf91, PLEKHG4, TP53TG5, CERS3, COL22A1, FSHR, SPATA9, CLPS, GRAP2, SYCP1, MROH9, ELSPBP1, FLACC1, WDR38, PGPEP1L, TRIML1, TMC5, ADAM20, SEL1L2, ALOXE3, SPEM2, NUP210L, DUSP21, CRISP2, PNLDC1, WDR88, TMIGD3, HEATR9, FBXO43, SPAM1, TSGA10IP, SPATA18, GARIN2, LKAAEAR1, ACTRT2, ACTL7B, CHIT1, MPC1L, TYR, MTTP, LMNTD2, CHCT1, TDRD9, SYCE3, CEP72, RNASE10, MARCHF10, HORMAD1, CIMAP2, POLN, IZUMO2, TSGA13, BPIFB4, DNAAF19, PTPN20, FCRL6, DEMA1, SULT1C3, CBLC, DRC11L, CFAP157, LRRC43, LEMD1, INSL3, SPMIP2, RHAG, ZAN, HMGCS2, EFHB, CIMIP4, GSG1, CCDC42, DRC7, GARIN1A, MAGEB3, CATSPER4, STAC3, MAEL, DNAAF6, TPPP2, FAM50B, PRSS54, RNF17, SHOC1, MEI1, LY6G6C, KLF17, TSACC, VWA3A, CCIN, SPATA19, ZAR1, CCDC185, GHRH, BRDT, TSSK1B, SPMIP9, TRIM69, KIF25, PSMA8, INSL6, C19orf67, MARCHF11, GCKR, COX8C, CIMIP6, AMN, DPY19L2, EFCAB3, GLT6D1, KIF14, LRRD1, MYBPC3, ADAM2, ODF1, PCDHB1, MAGEB10, ZNRF4, GPR55, TNIP3, KLK4, LRRC34, ARMH2, PROCA1, SPINK7, SVOPL, FAM187B, HSD17B3, CWH43, TMEM89, TTLL13, USP26, FER1L5, ZNF541, DRC11, ARMC3, BCL2L14, IQCF2, IQCH, DNAH17, ASCL4, PRPS1L1, PIWIL2, SYCE1L, DEFB110, MDH1B, CFAP57, PIWIL1, CCDC172, M1AP, SSMEM1, C17orf67, SLC26A8, CPA5, ZPBP2, PTCHD3, SRRM5, MROH2A, SLC26A3, ACBD7, PAGE2B, NOXRED1, TBC1D21, DMRTC2, CDH16, RPL10L, PHF7, CBY2, QRICH2, MCMDC2, CCDC154, PP2D1, CFAP58, LDHC, REG4, DYDC1, SPATA22, ANKRD35, CIMIP7, OR10Q1, PRM3, DDX43, ATP6V0D2, ANKRD7, TEX38, C2orf78, TNNT2, HPD, SIGLEC15, SMCP, LIPI, CDH17, FAM178B, EFHC2, TEX46, TTLL6, ZFP42, TRIM17, ADAM32, HTR5A, CATSPER3, H1-7, CDRT4, COX6B2, KPRP, FSIP2, TRIM42, H2BC1, EGR3, C1orf185, ZAR1L, GHRHR, DCST1, CD164L2, PLD6, CIMAP1B, CFAP45, CATSPER1, UBXN10, GOT1L1, LOXHD1, STPG4, SERPINA5, CKLF, SCN11A, ACTRT3, TEX11, DMC1, TEKT5, SLC6A19, CAPN8, SYNGR4, TMEM270, CYLC1, TAF7L, CIMIP1, GPHB5, MCOLN3, STARD6, CST11, MPL, ZMYND15, SMCO2, TERB2, FOXR1, CAPN11, IRGC, PAGE4, FGF6, TEKT3, CST8, GFRA4, BEST2, EME1, CCNO, CABS1, ADAM30, LYZL6, C16orf90, USH1C, DMRT1, C16orf78, FAM3D, H1-8, CATSPERE, TRIM10, NME8, TMEM239, DEFB127, ASZ1, CFAP119, KIF2B, UBL4B, KCNU1, NAA11, ZBTB32, CD207, RPGRIP1, SPAG11B, LCA5L, C1orf87, HOATZ, DDX4, CSTL1, CNBD1, ZMYND12, TFAP2A, ACRV1, TAC3, GKN1, GK2, CFAP144, FTMT, CIMAP1A, TEX52, PLAC8L1, RAD51AP2, TEX35, TMEM232, AQP8, CUBN, ATP8B3, LRRC36, PBX4, SPO11, SPMIP4, CETN1, MMEL1, SPATA4, THEM5, GLRA3, C5orf52, RBM46, KRT84, SPATA3, FAM194C, LEFTY2, ANKRD40CL, SLC25A31, PRSS55, CDKN2A, ZC2HC1B, TULP2, GPR15, TRIM29, PDCL2, LPO, TBATA, PRDM14, MYO7B, SPMIP11, CYP19A1, PKDREJ, CCDC54, COX7B2, C3orf22, TSPAN16, LRRIQ4, SPAG4, APOBEC4, ACTL7A, TMCO5A, PRSS41, CFAP77, PPP4R3C, TTLL10, SPPL2C, SCART1, ZPBP, DNAJB8, CDKL3, CNGA1, SELENOV, IZUMO1, DNAJB13, SLC9C1, PNLIP, TNP1, TKTL1, C22orf31, APOC2, SLC36A3, NOX3, RDH12, GTSF1, CFAP221, PLA2G2A, SCP2D1, IQCF5, ADCY10, SOX30, SPAG5, KASH5, AADACL4, PIERCE2, KLHL10, CLEC12B, TSNAXIP1, LRGUK, FOXD3, CIMIP2A, SLAMF9, SLCO6A1, CTCFL, MAGEB18, ADAM29, PRSS37, DPEP3, SLC30A8, ZC2HC1C, FBXO47, SAXO1, SPMAP2L, SMC1B, NUTM1, TMEM72, SPMAP1, NUPR2, LRRC23, PATE2, SERPINB5, CACNA2D4, SEC14L3, DYRK4, RNF151, FATE1, SPACA5, CACNG1, CAPZA3, SPMAP2, F12, LRRC46, CIMAP1D, PAX1, TEX47, LRRC52, ABCB5, DEFB124, KCNG3, SHCBP1L, C6orf118, SPTBN5, GPR152, LYPD4, LRRC74A, TEX36, C18orf63, KATNAL2, GGN, DRC9, TEX28, PRR30, ASGR2, DNAI2, CFAP107, PRSS21, C16orf86, IQANK1, TCF23, OPTC, WNT8A, PDILT, MYBPC1, FAM170A, C1orf56, CATSPERD, CCDC188, IQCF1, FBXL13, DYNLT2, PKD2L2, TMEM217, GLIPR1L2, MISFA, TNP2, PMEL, TDRD5, MEIG1, RFX8, TTC16, MORC1, HROB, TSSK3, RNASE12, ERICH6, TTC6, SERPINI2, MORN3, SPATC1L, TMEM190, PKD2L1, PRM1, MGAT4D, CCT8L2, TCP11, DNAJC5B, SPACA3, MAGEB5, SEPTIN12, GARIN4, SAXO4, ATP6V1E2, TOMM20L, AADACL2, SULT2A1, OR9Q2, AXDND1, C20orf141, CCDC70, RNF212B, USP44, SPMIP10, STAG3, MAJIN, FAM209B, DAZL, NSUN7, KCTD19, TUBA3D, TEKT1, CCDC110, FNDC11, DNAAF1, TEX26, HSF5, SUN5, PLAC1, TMCO2, ZCCHC13, ALOX12B, GPR135, DDI1, PPIL6, CHRDL2, BANF2, LEKR1, SPATA31H1, ACR, CYP2E1, BRICD5, HORMAD2, CYP17A1, TEX14, CCDC63, CD177, RSPH6A, DNAH8, EFCAB9, TTLL9, ZC3H11D, ABHD16B, RIBC2, SLAMF1, CFAP97D1, DRC5, HSPB9, GPX5, NCBP2L, TENT5D, SPATA45, ARID3C, CNBD2, TBR1, MEIOSIN, SPACA1, PROKR1, IFNL3, ACTL9, DMRTB1, FAM170B, C8orf74, TEX50, CCDC83, CCDC33, CDHR2, FAM81B, ZDHHC19, GDA, DAW1, FANCD2OS, ZSWIM2, FSCN3, CCDC152, CXorf65, RSPH1, STRA8, HMGB4, SPESP1, STPG2, BBOF1, STAT4, JHY, AQP9, ADAD1, ATF7IP2, FBXO36, CCR4, TEX22, FNDC8, TDRD6, CCNA1, ADAM21, CIB4, RLN3, CRNN, SPATC1, BTBD16, C1orf141, DEFB135, CELA2A, PFN4, TEKT2, ABCB4, PLCZ1, SPATS1, SPMIP7, ZYG11A, SPACA4, CCDC197, TSKS, CYP11A1, RNF32, CIB3, TRIM77, CILP2, CATIP, PRSS58, HYAL4, TMPRSS15, DUSP9, GLIPR1L1, COMP, TMPRSS12, AKAP4, KIF15, CCT6B, CCDC17, PMFBP1, PLB1, FOXM1, TBPL2, SPMIP3, MS4A5, TSPAN1, EFCAB13, CCL27, RXFP2, PRND, TNN, CATSPERB, PLAAT5, BLK, C8orf88, OTUD6A, KRT32, LRIT1, SUN3, GDF5, GSTT4, SPAG6, MALRD1, H1-6, HTR3B, GPC2, MAK, TIGD3, DDX53, LRRC72, TEKTL1, CPS1, MOV10L1, GARIN1B, CIMIP2C, SPMIP6, PLA2G2E, TSSK2, PROK2, IMPG1, PLA2G4D, SPEM3, RSPH14, SRMS, UBQLN3, SLC30A2, ADAM18, ALLC, PCSK4, AADACL3, MELTF, CFAP141, GTF2A1L, SPATA46, MORN1, FGL1, SPATA16, SPMIP5, SPMIP8, SYCE1, ZNF683, TMEM210, DNAH1, SKOR2, PNMA5, TMC1, LRRC69, SI, CCDC178, SLC22A14, FAM229B, GARIN3, FBXO24, MAGEA10, IL1R2

Column: 12864_2020_6790_MOESM4_ESM.xlsx-Sus_testis_specific_transcripts-Unnamed_2
Caption: of splicing regulation of porcine TSGs. The study also detected 1569 testis-specific transcripts (Table **S10**)  Additional file 4: Table S10. Testis-specific transcripts in pig
Genes (936): SPMIP2, PRR19, RAB3IL1, FNDC11, SUV39H2, MSH6, C4orf17, PPP1CC, CEP63, TNP1, TMEM210, AGO3, H1-7, TMC7, SYCP3, PEX13, WDR76, VPS26C, ACSF2, CALR, CFAP65, HSF5, CDKL3, FAM50B, BRICD5, STPG2, SYNGR4, USP44, RNF17, DEFB136, PGPEP1L, NEK11, MPC1L, ST7L, ASB17, ANKEF1, SRFBP1, CYP19A1, CXorf65, ALMS1, ADAM28, CT83, KLHL32, TBC1D21, DRC5, PPP2R5A, LMNTD2, PLCL2, LYZL4, ZNF565, EFHB, RFX3, ENTPD5, IFT80, TULP2, BPIFA3, KLHDC3, SPMAP2L, ELMOD2, SPATA31H1, DRC9, CABS1, RAD51AP1, ADAD2, SCP2, AK8, RAB22A, ACTRT3, FAM194C, ITPRIPL1, CHCT1, CYLC1, IL1R2, RRAGD, LDHC, COX6B2, CKLF, WNT3, SPESP1, PKMYT1, ADAM21, HTR3B, MRPL2, LEMD1, CEP128, TCAF1, C19orf67, LRIT1, YOD1, KIF25, SOX30, TMED7, RGS22, PLD6, NOXRED1, SRPK1, C2orf78, NHSL1, PAN3, SLC22A14, ZPBP2, SLC24A1, TCF23, MORN5, SPACA4, DKKL1, F12, CCR4, MLH3, ELF5, CBY3, RNF151, YTHDC1, PRSS37, AGBL5, ZAN, TSGA10, PPP4R3C, TMCC1, LRRIQ3, C20orf141, DDX20, DNAAF19, ANKRD40CL, PKD2L1, SRMS, RB1CC1, TEKTL1, TNIP3, KLHL10, ATF7IP, MAP1S, SPMAP2, SPACA3, ASZ1, LRRC34, CEP43, PRKCQ, ZNF687, FAM209B, SLC30A8, RNF125, PSMD3, CEP72, CYP2E1, MROH2A, FBXO43, C1orf87, PRSS41, RFX8, ALDH1A2, LMBR1L, HORMAD1, HOATZ, TMCO2, TYMS, SPAM1, TEX35, TEX50, CAPN11, C3orf38, NME8, ADIPOQ, RUNX2, SPATA3, DMC1, NUB1, MEIOB, ZSWIM2, TPPP2, NDUFAF5, RPL10L, KRT32, COIL, SI, KPRP, BECN1, IZUMO3, VPS36, PRSS58, FAM229B, CCDC154, APBB1IP, TTC21A, MED13L, TEKTIP1, SPATA16, MS4A5, PDE4A, PTPN20, DGKH, IQCE, FER1L5, MAGEB10, PLAAT5, REG4, CIMAP1D, SCYL2, CPA5, ACTL9, GHRHR, SLC25A31, ADCY10, R3HDM1, XKR9, WDR53, TEKT3, SPATA22, DEFB123, CYP11A1, FARS2, PPM1G, CFAP46, CCDC63, SPTBN5, CREM, PHF7, PLCZ1, ACTG2, C19orf47, ZNF165, TCP11, CIMAP1A, TDRD10, CCDC91, ACTL7B, SPEM3, LETM2, PUS7, CEP162, PTCHD3, SPACA5, CERS3, RNF2, PLA2G2A, CRNN, TDRD6, SAXO4, CIMIP2A, CATSPER1, DPEP3, NUP58, TEX15, RAD18, CD200R1, SAXO1, CEP85, LONP2, MROH2B, ZAR1, RNF212B, TESK2, CLCN2, CCDC146, AKT3, LEFTY2, STK31, KIF2C, FBXO47, DYNLT2, CCL27, ADAT1, ATP6V1C1, DEFB128, ADAM18, SPATA19, ARMC3, SMCP, SYCE3, BPIFB4, MISFA, TEX38, HNRNPLL, SYCP1, LATS2, PSMF1, ATG7, CCDC38, SMAD2, GPHB5, PCBP3, SYCP2, BRAF, FBXO30, STRA8, LRRC46, ZFP42, QRICH1, MCMDC2, CCDC33, IMPG1, CBLC, MAGEA10, TTC16, CACNB2, CCDC82, TRIM10, ANKMY1, SLC26A3, TMEM72, C1orf56, SCML4, UNC93A, ZNF800, SGO2, TDRD1, ART3, CIB3, CCDC83, CRISP2, SMC4, TMEM270, CCIN, TRIM42, DYRK4, PNLIP, PLAC8L1, ZBTB43, TRAM1, SLC26A8, VPS45, RPH3AL, GLT6D1, SEL1L2, CFAP141, BPIFA2, PXYLP1, ANKRD35, PIWIL2, EFHC1, TTLL1, CATSPERD, ZRANB3, RBM46, TEX11, MEIG1, INSL3, TSPAN16, OPTC, RFX2, CCDC70, HMGB4, EFCAB13, FCHO2, DRC3, PPM1A, ATP8B3, GSPT1, ZAR1L, SPATS1, ABCC12, CBY2, CDKN2A, MAD2L1BP, ZFYVE1, ADAM20, DYDC2, TTC23, CFAP45, TEX22, PPP1R3E, CCDC171, KRT31, SLC17A5, FKBP14, PRDM14, ZBTB44, RIBC2, CD177, TPX2, TXNDC8, WDR38, CHI3L1, PAGE2B, PLEKHG4, TTLL10, EHBP1, CIMAP2, TASOR, PFN4, CATSPER4, CIMIP6, TBATA, ITPRID2, ACR, KCNU1, MROH9, ANKRD61, SLCO6A1, CCDC142, TSSK1B, ERICH6, SCN11A, HOMEZ, ZNF683, ODF1, C16orf78, CCDC172, RGSL1, CLPB, WASHC4, ACRV1, CFAP119, PNMA5, KIF20B, PLA2G2E, CAPN8, IQCF1, ATF7IP2, LY6G6C, RP2, TBR1, BBOF1, FRS2, CDKN2B, LMF1, GARIN2, SLC34A2, FMN1, FKBP6, UBR2, UBL4B, MAEL, ASCL4, GTSF1, MAGEB5, GLRA3, CNBD2, RAB1A, CIMAP1C, GTPBP1, DEMA1, CCDC197, CFAP221, HIPK3, SHOC1, MAJIN, PTPA, CRYL1, CFAP58, LRRC74A, MAP4K3, MEI1, TEX46, SLC9C1, TEX52, DPY19L2, DUSP4, TSSK3, ZC2HC1C, TRIM17, TMEM190, FAM3D, TMEM247, VEZF1, ZC3H6, MGAT4D, TRIM29, SYCE1, STAG3, GARIN4, CCL22, CEP44, GCNT3, ULK4, FBXL13, USP50, USH1C, ICA1L, LYZL6, EMSY, DEFB110, SENP1, STAT4, PPP1R42, NIFK, SIDT2, TNN, KIZ, TEKT5, CLEC12B, CPVL, LOXHD1, TEX47, DEFB135, ZMYND15, CCDC54, POLH, ZCCHC13, TLK2, PRND, DAZAP1, SPMAP1, ADAM30, APOC3, SPAG5, SPMIP4, CAGE1, TEX28, ZUP1, TAC3, CDC6, TRIM69, PROCA1, PRSS21, RALGPS1, WNT8A, ZHX3, PASK, TCTN3, SELENOV, GMPS, SPAG6, EFCAB9, GIT1, DMRT3, ADAM32, MOV10L1, SPMIP8, SNRPD1, NFYA, ALOXE3, CCDC178, C22orf31, SHCBP1L, SPATA18, TRIM77, CIMIP4, HSPA4, TMEM269, PRM3, ZC2HC1B, TTLL9, CUBN, BIN2, SSMEM1, PCSK4, TSGA10IP, LIN9, PAGE4, CEP120, ESCO1, PTGR1, SULT1C3, MYBL1, KCNG3, ASXL3, DNAI7, DENND1B, OR9Q2, FHAD1, TPI1, DEUP1, PROK2, SPAG11B, BLK, ARRDC5, FANCD2OS, C5orf52, CCDC188, SMC1B, GOT1L1, DLX4, NBR1, TRIML1, SUN5, SLFNL1, QPCTL, GTF3A, CATSPER3, TEKT1, AXDND1, NUTM1, DEFB127, DCAF5, CIB4, SERAC1, DAW1, MAGEB18, LRRC72, PP2D1, TSKS, SPMIP11, MACC1, MDH1B, BCAP29, TMCO5A, DRC11L, SS18, M6PR, GSG1, LHX4, MAK, PAX1, CNBD1, GFRA4, SLC39A3, NTNG1, RAB32, MTF2, HSPA4L, LIPI, CPEB1, CDH17, TMEM59, IRGC, ZNRF4, SPMIP5, SPAG4, CCDC150, IFNL3, USP2, TMIGD3, CCDC185, SBNO1, FCRL6, NSUN7, KCTD19, FAM170A, PDCL2, USP28, TENT5D, BCL2L12, SPINK7, IQCF2, PSMA8, TRIM37, CFAP107, FIG4, KIF15, TMEM239, LASP1, FKBP8, STRADA, IL4I1, PRSS54, TMEM89, SETDB1, DYRK3, SIK3, ARAP2, CCDC92, FTMT, FAM135A, ALLC, BANF2, PNLDC1, TTLL6, ZNF226, PTP4A1, ZC3H11D, C8orf74, UBQLN3, CEP152, HSD17B3, TDRD5, ZNF7, GPR152, RNF32, TSACC, BTBD16, RNF138, OTUD6A, VAMP4, SPATA9, MEIOC, BOLL, LRRD1, ITGAE, H1-6, IZUMO4, CST11, FAR1, CFAP210, TMPRSS12, SKOR2, TMC5, C2orf42, HSPB9, M1AP, PKDREJ, RHAG, TERB2, TEX26, ADAD1, AKAP4, QRICH2, ADAM29, STPG4, CCNJ, BFAR, SPACA1, SPEM2, CEMIP2, RHOBTB3, NQO2, SHLD2, TKTL1, SFTPC, ARMH3, MEIOSIN, ARMH2, EFCAB3, DNAI3, LRRC52, PLA2G4D, SPMIP9, PMFBP1, CDC27, MIER3, CILP2, SPO11, HMCES, DEFB124, LPO, BTBD8, TDRD9, TSGA13, CNGA1, DDX4, VWA3B, CST8, H2BC1, GPX5, RPGRIP1L, RPAP2, FAM170B, STAR, SLC38A9, CATSPERE, GARIN1B, MAGEB3, AIFM2, SACK1E, CCDC42, PRM2, TPD52L2, ALDH2, WDR88, SPMIP10, C11orf91, E2F8, SPATC1L, C8orf34, PRR30, MTFR1, ACTL7A, ABHD16B, ACTRT2, CAPZA3, C1orf185, SYCE1L, RAD9B, DMRTB1, CUL4B, TTLL8, IFTAP, CLCN3, RXRG, CCDC17, RNF6, LRRC18, AADACL2, POLR2E, DYDC1, TTK, PDXDC1, SPPL2C, OR10Q1, STK33, APAF1, FAM81B, CCT6B, HIPK1, CCER1, H1-8, CCDC149, HINT3, GLIPR1L2, KRT84, SRRM5, FSCN3, APLF, AFG1L, GLIPR1L1, HEATR9, GGN, MELTF, C18orf63, FNDC8, IQCH, LRRIQ4, NCBP2L, HORMAD2, PRKCD, ELK4, INSL6, KLK4, IQCF5, PIWIL1, SLAMF9, TP53TG5, ANKRD53, SLC4A11, SPAG8, CHIT1, TNNT2, RMP64, ABHD2, PDILT, GKN1, GARIN3, ZNF184, CCNO, SCP2D1, ASB15, TSSK2, SEC22A, FATE1, MED27, DMRTC2, PJA1, ACE, TTC7A, RPGRIP1, FAM13B, TTC21B, DDI1, ADAM2, BPIFC, TCP1, LPP, HTR4, DOT1L, TDRKH, CYP17A1, PSD3, ESPN, NEK3, CYP4B1, TMPRSS15, TEAD4, IRAK2, RAD51AP2, MYBPC3, SPATA6, CSPP1, FOXM1, CCM2, TRIM13, WWP2, PRSS55, AADACL3, CETN1, KIF2B, CLDND1, CYSLTR2, ZNF541, EZH2, FGL1, TTC6, TBPL2, PATE2, DDB2, OOEP, DMRT1, FANCD2, ZYG11A, FLACC1, ZBTB32, DEPDC1B, RBM22, PRMT2, CCDC158, C16orf90, FSIP2, EFCAB5, SPATA46, CATSPERB, CLPS, CAB39L, C1orf141, KDM3A, NCEH1, FOXR1, ZCWPW1, STRBP, TMEM217, ARHGEF39, TG, ZNF507, GLB1L2, CCT8L2, UBE2J1, AQP8, SPMIP7, PRM1, TOMM20L, ZMYND19, GK2, ABCB5, IZUMO2, PRPS1L1, GFY, ZDHHC19, ANKRD60, TNP2, PFKFB2, NUP133, FSHR, FAM187B, RSPH1, PGK2, COX7B2, MPL, SPMIP3, SPZ1, TEKT2, NOX3, MAP3K7, CNTD1, KASH5, PKD2L2, MFGE8, ZNF396, CIMIP2C, CCDC182, SMYD4, SCART1, CSTL1, TEX36, SLC6A19, KLF17, C3orf22, DNMT3B, PCYT1B

Column: 12864_2020_Article_6790.nxml--Gene
Genes (8): SOX30, ODF1, DDX4, GARIN2, SYCP3, SLC26A8, SYCE3, CRISP2

Column: 12864_2020_6790_MOESM1_ESM.docx-6-Genes
Caption: skeletal muscle and skin of five mammals: pig, cattle, sheep, human and mouse (Table **S1**)  Additional file 1: Table S1. SRA samples and project numbers of twelve organs in five mammals. Table S2. Mapping statistics of different organs of pig (Sus scrofa). Table S3. Mapping statistics of different organs of cattle (Bos taurus). Table S4. Mapping statistics of different organs of sheep (Ovis aries). Table S5. Mapping statistics of different organs of human (Homo sapiens). Table S6. Mapping statistics of different organs of mouse (Mus musculus). Table S7. Examples of identified TSGs presented in Table S8. Figure S1. Mapped ratio of mapped to the reference genome in five mammals. Figure S2. Distribution difference of protein-coding genes between testis and other organs in pig. (A-I) Quantile-Quantile (q-q) Plots represent the distribution difference of all expressed protein-coding genes (log2-transformed FPKM) between the testis and other nine organs in pig. The blue lines (y = x) mean the same distribution. Figure S3. Identification of homologous families and homologous genes in five mammals. (A) Venn diagram showing the number of homologous gene families per species. (B) Distribution of 1:1 orthologous gene in five mammals is displayed. Figure S4. Screening of TSGs in other four mammals. The distribution of the tissue specificity index (τ) and the expression levels of TSGs are showed. The dotted lines represent the value of top 20% of τ scores and the significance is calculated using one-sided Wilcoxon rank-sum test (P < 2.00 × 10− 16). And some genes could be expressed in more than one tissue type. (A, B) Cattle. (C, D) Sheep. (E, F) Human. (G, H) Mouse. * P < 0.05; ** P < 0.01; *** P < 0.001. Figure S5. Location distribution of porcine TSGs. Histogram showing the number of TSGs of pig on each chromosome. Scaffold represents genes whose chromosomal location is uncertain. P value is calculated using hypergeometric distribution test, and * P < 0.05; ** P < 0.01; *** P < 0.001
Genes (18): CYP11A1, TEX14, SPMIP8, KLHL10, SUN5, DMRT1, CIB4, CFAP65, DAZL, PRSS54, TNP1, ZMYND15, PRSS55, PRSS37, PGK2, ACRV1, SEPTIN12, HSD17B3

Column: 12864_2020_6790_MOESM3_ESM.xlsx-Supplemental_Table_8-Table_S9_The_significantly_related_TFs_in_porcine_TSGs_NTSGs_LCTSGs_MCTSGs_and_HCTSGs
Caption: preferentially regulated by TFs such as AR, THRB, NR5A1, SOX9 (Fig. 6A and Table **S9**)  Additional file 3: Table S9. The significantly related TFs in porcine TSGs、NTSGs、LCTSGs、MCTSGs and HCTSGs
Genes (285): HAND1, TCF15, HOXB9, E4F1, RFX7, IRF6, HOXA11, CDX1, NFIL3, USF1, ARID5B, TWIST2, SP3, TAL1, HEY2, TWIST1, RARA, E2F4, SOX10, HOXA10, NHLH1, DMRT2, GATA3, GLIS1, FOXF2, SIM1, INSM1, PBX3, SP1, TFAP2A, ZNF148, PBX2, PBX1, ID2, NFATC2, EN1, CRX, ELF5, NFE2, NKX2-3, MYOD1, NRL, FOXE3, TBX19, RFX1, SOX14, OTP, TCF4, MECP2, CREB1, EMX2, TCF7, ETV3, MYPOP, FOXN2, SMAD1, RXRA, HOXB3, NR2C2, GATA2, MYB, FOXE1, CTCFL, AHR, MESP1, BSX, MYF6, ZBTB12, FOS, NFIB, ESRRA, KLF1, ALX1, TP53, RFX3, NKX2-8, ZKSCAN1, FIGLA, BHLHE40, SOX6, FOXN3, TBX3, FERD3L, LEF1, SMARCC2, HOXA5, OLIG1, AR, NR2E1, TEAD4, NFKB2, ETS1, CDC5L, RUNX2, ZSCAN16, HOXB8, TCF21, HOXB4, FOXA3, FOXH1, HOXA3, IRF2, ZNF274, KLF12, ZNF740, MAFK, NR3C1, REST, GLI2, BBX, ARNT, ZNF281, TFAP2D, PRDM4, PRDM1, MBD2, ZIC3, BHLHA15, RFX5, ETV1, E2F3, MEF2C, E2F1, TBX10, ZNF35, NR2F1, MYCL, NFATC4, NEUROG1, ONECUT2, SP4, HOXD11, GATA6, BHLHE22, NR6A1, HOXA13, THRA, BCL6, TCF3, BHLHE41, MSC, MYRF, HHEX, ELK1, NR5A1, FOXP4, ARNT2, EOMES, PPARG, ATF6, PRRX2, ID4, MYC, EGR3, ZIC4, HOXB7, ZNF410, TET1, HOXB1, CEBPA, MSX1, ISX, MLX, PAX2, TCF7L2, SOX2, TFEB, MLXIP, ZIC1, ATOH8, ZNF263, NKX2-1, LIN54, KLF13, ZIC2, BARX1, PPARD, E2F7, MYCN, ONECUT1, DRGX, ETV2, NR4A3, ESRRB, RXRB, YBX3, ZNF202, ERF, HNF4A, HNF4G, NR2F6, CREB5, HES7, SP6, TERF2, FOXQ1, MAX, FOXA2, SP7, CREB3L2, NHLH2, MYOG, MAFF, FOXP2, ZIC5, CEBPD, NR4A2, MNX1, HMG20B, CUX2, ONECUT3, TBR1, HNF1A, LCOR, HOXD1, HOXA9, PPARA, EGR4, RARG, E2F5, ETS2, TBX21, FOXA1, POU3F4, HOXD3, SOX9, DMRTA1, MSX2, FOSL1, NFKB1, HOXA1, HIVEP2, HOXB6, NPAS2, POU3F2, CREB3L1, MLXIPL, HOXD13, HOXC5, TFAP2C, TCF12, RFX8, HSF4, HOXB13, KLF5, NR1I2, HOXD9, HINFP, NR1H2, THRB, ELF1, HIVEP1, RFX4, TFCP2L1, NR1I3, ELF4, FOXO3, ESR2, TCF7L1, RORB, CREB3L3, KLF4, TBX5, NKX1-1, ZKSCAN4, CXXC1, BARHL1, ZFP42, NR2F2, CREM, PITX3, GFI1, MEF2D, ARID3A, EGR2, OLIG3, NR1H4, PAX5, PGR, ALX4, UBP1, PLAG1, NFE2L2, POU1F1, DLX4
